Paper: PMC6528967
Gene lists read by software from the paper's tables and supplementary files (Rummagene). Names were converted to human gene symbols, whatever the organism studied; row order is not kept.

Column: pbio.3000255.s018.xlsx-Sheet1-This_file_represents_gene_presence_absence_of_cell_cycle_genes_for_Saccharomycodes_ludwigii
Caption: Inhibitor of Cyclin-dependent protein kinase 1 (SIC1), SPOrulation 12 (SPO12), and WHI5 are absent (**S6 File**)  Summary of cell-cycle–gene presence and absence in S. ludwigii.A summary table of cell-cycle genes that are either present or absent in the closely related bipolar budding yeast S. ludwigii.(XLSX)  Click here for additional data file
Genes (59): MCM6, RAD9A, FBXW7, NET1, CDK7, RAD21, MCM4, DBF4, PRMT5, ORC3, APC2, SMC1A, DCPS, HIRA, CDC5L, MXD3, MCM5, CHEK2, CDC45, CDC26, SRF, CKS1B, MCM3, PPT1, FAR1, CDC6, CDC7, RFX1, SLC12A7, ORC5, NCAPG, MCM2, RAD17, CDC16, ORC4, MCM7, BUB1, ORC1, CDC20, CDC27, BCAS2, CLN3, ORC6, CDC23, ANAPC5, ANAPC11, SMC2, ATR, CDH1, CD248, ORC2, SWI5, MRC1, SMC4, SMC3, CHEK1, TPP1, ANAPC13, BUB3
